Paper: PMC11779865 (part 2 of 3)
Source: Rummagene, which extracts columns of genes from supplementary tables. Genes are given as human symbols even where the study used another organism, and not in the table's order.

Column: 41467_2025_56441_MOESM3_ESM.xlsx-Supplementary_Data_10-Unnamed_1
Genes (2438): A2M, A2ML1, A4GALT, ABCA1, ABCA2, ABCA8, ABCA9, ABCB1, ABCB4, ABCC4, ABCC9, ABCD2, ABCG1, ABCG2, ABHD14B, ABHD17B, ABHD6, ABLIM3, ABTB3, ACACB, ACAP1, ACBD7, ACER2, ACKR3, ACO2, ACOT11, ACOT7, ACOX2, ACP6, ACP7, ACSBG1, ACSL1, ACSL5, ACSL6, ACSS1, ACSS3, ACTA2, ACTG2, ACTN4, ACTR2, ACVR1, ACVR1C, ACVRL1, ACY3, ADAM17, ADAM28, ADAMTS18, ADAP2, ADCY4, ADCY5, ADCYAP1R1, ADD2, ADGRA2, ADGRA3, ADGRD1, ADGRE2, ADGRF5, ADGRL4, ADGRV1, ADH1B, ADHFE1, ADIPOR2, ADM, ADORA2B, ADORA3, ADRB2, ADSS2, AFAP1L1, AFF2, AFMID, AGA, AGAP1, AGBL2, AGFG2, AGMO, AGRN, AGT, AGTPBP1, AHCYL1, AHI1, AHR, AIF1, AIF1L, AIFM3, AJUBA, AK4, AKAP13, AKNA, AKR1A1, AKR1E2, AKT3, ALAD, ALDH1L1, ALDH2, ALDH4A1, ALDH7A1, ALDOC, ALOX5AP, ALPK3, ALPL, AMD1, AMER2, AMER3, AMOT, AMPH, AMZ2, ANK1, ANKDD1A, ANKIB1, ANKRD18A, ANKRD22, ANKRD30B, ANKRD30BL, ANKRD40, ANKRD44, ANKRD45, ANKRD65, ANKS1A, ANLN, ANOS1, ANP32E, ANXA1, ANXA2, ANXA3, AOAH, AP1S2, AP3B2, APBB1IP, APH1A, APLNR, APLP1, APOBEC3D, APOD, APOE, APOL3, APOLD1, APPL2, AQP4, ARAP2, ARFGEF3, ARGLU1, ARHGAP11A, ARHGAP15, ARHGAP17, ARHGAP25, ARHGAP28, ARHGAP29, ARHGAP36, ARHGAP9, ARHGDIB, ARHGEF15, ARHGEF26, ARHGEF4, ARL4C, ARL6IP1, ARPC2, ARRDC2, ARRDC5, ARX, ASAH2B, ASAP2, ASAP3, ASF1B, ASIC2, ASNS, ASPA, ASPH, ASPN, ASPNAT, ASRGL1, ASTN2, ATAD2, ATCAY, ATF3, ATG4C, ATP10A, ATP10B, ATP13A3, ATP13A4, ATP13A5, ATP1A2, ATP1B2, ATP2B3, ATP5IF1, ATP5PF, ATP6V1B2, ATP8A2, ATP8B4, AURKA, AURKB, AVPR1A, AZGP1, B3GNT2, B3GNT5, B3GNT7, B4GALT6, BACE1, BATF3, BBOX1, BBS2, BCAN, BCAS1, BCHE, BCKDHB, BCL11A, BCL11B, BCL2A1, BCL6B, BEND4, BEST3, BEX1, BEX2, BEX5, BGN, BHLHE40, BHLHE41, BHMT2, BICD1, BICDL1, BIN1, BLNK, BMP4, BMP6, BMP8B, BMPR1B, BOC, BOK, BRAP, BRCA1, BRINP2, BSG, BSN, BST2, BTBD16, BTBD3, BTNL9, BUB1, BUB1B, C1GALT1, C1QA, C1QB, C1QC, C1QTNF1, C1orf162, C2CD2, C3, C3AR1, C5AR1, C6orf62, C7, CA10, CA12, CA14, CA2, CA4, CABLES1, CACHD1, CACNA1B, CACNA2D3, CACNG2, CACNG3, CACNG8, CADM1, CADPS, CALB1, CALB2, CALCR, CALD1, CALHM5, CALHM6, CALM1, CALN1, CAMK1G, CAMK2G, CAMK2N1, CAMKV, CAP1, CAP2, CAPG, CAPN13, CAPN2, CAPN3, CAPNS2, CARMIL1, CARNS1, CASP1, CASQ2, CAT, CAV1, CAV2, CAVIN1, CAVIN2, CBLN4, CBR1, CBX1, CCDC141, CCDC184, CCDC3, CCDC68, CCK, CCL2, CCL20, CCL3, CCL3L3, CCL4, CCL4L1, CCL5, CCM2L, CCN1, CCN2, CCNA1, CCNA2, CCNB1, CCNB2, CCND2, CCNE2, CCP110, CCR1, CCR2, CCR5, CCR7, CD14, CD163, CD180, CD2, CD22, CD226, CD24, CD247, CD248, CD27, CD274, CD276, CD28, CD300A, CD300C, CD300E, CD300LB, CD320, CD33, CD34, CD38, CD3D, CD3E, CD3G, CD4, CD40, CD44, CD48, CD52, CD53, CD6, CD69, CD74, CD82, CD83, CD84, CD86, CD8A, CD9, CDA, CDC20, CDC25B, CDC42, CDC42EP1, CDC45, CDCA3, CDCA5, CDCA7, CDCA8, CDCP1, CDH1, CDH12, CDH18, CDH19, CDH20, CDH4, CDH5, CDH6, CDH7, CDH8, CDH9, CDHR3, CDK14, CDK18, CDK19, CDK5R1, CDK6, CDKL2, CDKL5, CDR2L, CDYL2, CELF3, CELF4, CEMIP, CEMIP2, CENPF, CENPK, CENPM, CENPU, CEP97, CERCAM, CERS1, CETP, CFAP20, CFH, CFHR1, CFI, CFL2, CGRRF1, CH25H, CHCHD4, CHCHD7, CHDH, CHGA, CHGB, CHI3L1, CHPT1, CHRDL1, CHRM2, CHRM3, CHRNA6, CHST12, CILK1, CIT, CKAP2, CKAP2L, CKB, CKMT1A, CKMT1B, CKS1B, CLCA4, CLDN10, CLDN11, CLDN5, CLDND1, CLEC12B, CLEC14A, CLEC1A, CLEC2D, CLEC4A, CLEC7A, CLIC5, CLMN, CLSTN2, CLU, CLVS2, CMTM5, CMTM6, CNDP1, CNKSR2, CNNM1, CNOT7, CNP, CNR1, CNTFR, CNTLN, CNTN2, CNTN4, CNTN5, CNTNAP2, CNTNAP3, COBL, COBLL1, COCH, COL14A1, COL19A1, COL1A1, COL1A2, COL25A1, COL28A1, COL3A1, COL4A1, COL4A2, COL4A5, COL5A3, COL9A2, COL9A3, COLEC12, COLGALT2, COMMD3, CORO1A, CORO6, COTL1, COX4I2, COXFA4L2, CPAMD8, CPE, CPLX2, CPNE4, CPOX, CPVL, CRACD, CRB1, CREB5, CREG2, CRH, CRHBP, CRIPTO, CRYAB, CRYM, CSF1R, CSF2RB, CSF3, CSF3R, CSPG4, CSRNP3, CSRP2, CST3, CST7, CTNNA2, CTNNA3, CTSB, CTSC, CTSL, CTSS, CTTNBP2NL, CTXND1, CUBN, CUTC, CX3CL1, CX3CR1, CXCL1, CXCL16, CXCL2, CXCL3, CXCL5, CXCR4, CYB5B, CYB5R2, CYBB, CYFIP1, CYP19A1, CYP1B1, CYP2R1, CYP4F11, CYP4V2, CYP4X1, CYSLTR2, CYTH4, CYTIP, CYTL1, CYYR1, DAB1, DAB2IP, DACH2, DAGLB, DAPP1, DBNDD2, DCHS2, DCLK1, DCLK2, DCN, DCX, DCXR, DDAH1, DDAH2, DDX17, DDX39A, DDX47, DDX5, DEAF1, DECR1, DENND1C, DENND2C, DGKA, DGUOK, DHCR24, DHRS9, DIAPH2, DIO2, DIP2A, DIP2B, DIRAS2, DISP2, DLG1, DLG3, DLGAP1, DLL4, DLX1, DLX2, DLX6, DMRT2, DNAH7, DNAJB2, DNAJC22, DNM1, DNM3, DOCK2, DOCK5, DOCK7, DOCK8, DOK2, DPYD, DPYS, DPYSL2, DR1, DRC11, DRG1, DRP2, DSCAM, DSP, DTNA, DTX1, DUSP10, DUSP2, DUSP6, DUT, DYNC1I2, DYNC1LI2, DYNLRB1, DYNLT1, EBF1, ECE1, ECE2, ECHDC2, ECM1, ECM2, ECSCR, ECT2, EDEM1, EDIL3, EDN3, EDNRA, EDNRB, EEF1A1, EEF1AKMT3, EEF1G, EFEMP1, EFHC2, EFNB3, EGFL6, EGFLAM, EGR1, EGR2, EGR3, EHD2, EHD3, EHHADH, EIF3L, EIF4E, ELAPOR1, ELAPOR2, ELAVL2, ELAVL4, ELF1, ELL2, ELMO1, ELMOD1, ELOVL1, ELOVL2, ELOVL4, ELOVL7, EMCN, EMP1, EMP2, EMX2, ENC1, ENG, ENHO, ENO1, ENO2, ENOPH1, ENOX2, ENPEP, ENPP1, ENPP2, ENPP4, ENPP6, ENTPD1, ENTPD3, ENTREP1, EPAS1, EPB41L2, EPB41L4B, EPHA2, EPHA5, EPHA7, EPHB1, EPHX1, EPSTI1, ERBB2, ERBB3, ERBB4, ERBIN, ERG, ERICH3, ERMN, ERMP1, ERVMER34-1, ESAM, ESYT2, ETF1, ETNPPL, ETS1, ETS2, EVA1C, EVI2A, EVI2B, EXOC6B, EYA1, EYA2, EYA4, EZR, F13A1, F3, F5, F8, FA2H, FABP3, FADS2, FAM107A, FAM107B, FAM124A, FAM124B, FAM135B, FAM13C, FAM167A, FAM171A1, FAM171B, FAM184A, FAM221A, FAM222A, FAM227A, FAM229B, FAM78B, FAM81A, FAM89A, FANCB, FARP1, FAT1, FAXC, FBLIM1, FBLN5, FBP1, FBXL2, FBXO2, FBXO25, FCAR, FCER1G, FCGBP, FCGR1A, FCGR2A, FCGR2B, FCGR3A, FCGRT, FEN1, FEZ1, FEZF2, FGD2, FGD4, FGF1, FGF12, FGF13, FGF14, FGF2, FGF9, FGFR3, FGGY, FGL2, FHL5, FIS1, FJX1, FKBP1A, FLNA, FLT1, FLT4, FMN1, FMN2, FMNL1, FMNL3, FMO2, FMOD, FN1, FNBP1L, FOLH1, FOLR2, FOS, FOSB, FOSL2, FOXC1, FOXF1, FOXF2, FOXM1, FOXN2, FOXP1, FOXQ1, FPR1, FPR3, FREM1, FREM2, FRMD3, FRMD4A, FRMD4B, FRMD5, FRMD6, FRMPD2, FRMPD3, FRMPD4, FRRS1L, FRYL, FRZB, FSTL5, FTH1, FUT4, FUT8, FYB1, FZD6, FZD8, G0S2, GAB1, GABBR1, GABBR2, GABPB1, GABRA1, GABRA2, GABRA5, GABRB2, GABRB3, GABRE, GABRG1, GABRG2, GABRG3, GAD1, GAD2, GADD45G, GAL3ST4, GALNT13, GALNT17, GALNT18, GALNT5, GALNT6, GALNTL6, GALR1, GAPDH, GAREM2, GATA2, GBP2, GBP4, GCA, GCNT1, GCNT7, GDA, GDAP1L1, GDPD2, GFAP, GGT1, GGT5, GGTA1, GIMAP4, GIMAP5, GIMAP6, GINS2, GJA1, GJA4, GJB1, GJB2, GJB6, GJC1, GLDN, GLI1, GLI2, GLI3, GLIPR1L2, GLIS3, GLRA2, GLRA3, GLTP, GLUD1, GLUD2, GLUL, GLYR1, GMNN, GNA13, GNA14, GNAI1, GNAL, GNB4, GNB5, GNG10, GNG11, GNG2, GNG4, GNL2, GOLGA7, GOLIM4, GOLT1B, GOSR1, GOT1, GPAM, GPC4, GPC5, GPD1, GPER1, GPLD1, GPR12, GPR143, GPR149, GPR158, GPR17, GPR171, GPR176, GPR18, GPR183, GPR22, GPR34, GPR37, GPR37L1, GPR4, GPR62, GPR83, GPR84, GPR85, GPRASP1, GPRASP2, GPRASP3, GPRC5A, GPRIN3, GPSM2, GPSM3, GPT2, GPX1, GPX3, GPX8, GRAMD1C, GRAMD2B, GREB1L, GREM2, GRHPR, GRIA1, GRIA4, GRIK1, GRIK2, GRIN2A, GRIN2B, GRIN2C, GRIN3A, GRIP1, GRIP2, GRM3, GSK3A, GSKIP, GSTM2, GSTM5, GSTO1, GZMK, H2AC6, H2AZ1, H2BC18, H3-3B, H4C3, HAMP, HAPLN2, HAS2, HAVCR2, HBB, HBS1L, HCCS, HCK, HCLS1, HEG1, HEPACAM, HEPH, HEXIM1, HGF, HHATL, HHIP, HHIPL1, HIF1A, HIGD1B, HIP1R, HIPK2, HK2, HKDC1, HLA-A, HLA-B, HLA-C, HLA-DMA, HLA-DMB, HLA-DPA1, HLA-DPB1, HLA-DQA1, HLA-DQA2, HLA-DQB1, HLA-DRA, HLA-DRB1, HLA-DRB5, HMCN1, HMGB3, HMSD, HNRNPH1, HOOK1, HOPX, HPCAL4, HPGDS, HPR, HPS3, HPSE2, HSD11B1, HSD17B4, HSD17B6, HSPA12A, HSPA12B, HSPA2, HSPA4L, HSPB3, HTR2A, HTR2C, HTR5A, HTRA1, HUNK, HYAL1, HYAL2, HYCC1, ICAM1, ICAM2, ICOS, ID3, ID4, IDH2, IER2, IFFO1, IFI27, IFI30, IFI44L, IFI6, IFITM1, IFITM2, IFITM3, IFNGR1, IFT27, IFT70A, IGF1R, IGF2, IGFBP4, IGFBP7, IGFBPL1, IGFL4, IGLL5, IGSF3, IGSF6, IGSF8, IKZF1, IKZF5, IL10, IL10RA, IL13RA1, IL15RA, IL16, IL17D, IL1A, IL1B, IL1R1, IL1RN, IL2RB, IL2RG, IL32, IL33, IL33R, IL6, IL6R, IL6ST, IL7R, INA, INHBA, INHBB, INMT, INPP5D, INTS13, INTU, IP6K3, IPCEF1, IPO13, IQCJ-SCHIP1, IQCN, IRAG1, IRAG2, IRAK2, IRF1, IRF2BP2, IRF4, IRF5, IRF8, ISG15, ISYNA1, ITGA1, ITGA11, ITGA2, ITGA4, ITGA7, ITGAM, ITGAX, ITGB2, ITGB4, ITIH2, ITIH5, ITK, ITM2A, ITM2B, ITM2C, ITPKB, ITPR2, ITPR3, JAM3, JCAD, JDP2, JPH1, JPH3, JPH4, JPT1, JUN, JUNB, KBTBD8, KCNA3, KCNA4, KCNB1, KCNC1, KCNC2, KCNH5, KCNH8, KCNIP1, KCNJ2, KCNJ3, KCNJ6, KCNK10, KCNMB1, KCNMB4, KCNN3, KCNQ5, KCNT2, KCTD12, KCTD13, KCTD16, KCTD21, KDR, KHDRBS2, KIAA0319, KIAA1549L, KIF11, KIF13A, KIF13B, KIF20A, KIF2A, KIF2C, KIF4A, KIF5C, KIF6, KIFC1, KIT, KIZ, KL, KLC1, KLF11, KLF4, KLF6, KLF9, KLHDC8A, KLHL13, KLHL2, KLHL32, KLHL4, KLHL6, KLK6, KLKB1, KLRC2, KLRD1, KLRK1, KMO, KNDC1, KNSTRN, KPNA2, KRT222, KSR2, L2HGDH, LACC1, LAMA1, LAMA2, LAMA4, LAMC1, LAMP2, LAMP5, LANCL1, LANCL3, LAPTM5, LARP6, LAT, LAT2, LAX1, LCK, LCP1, LCP2, LDB3, LDHA, LDHD, LEF1, LEPR, LFNG, LGALS1, LGI2, LGI3, LGI4, LGMN, LGR4, LGR5, LHFPL2, LHFPL3, LHFPL6, LHPP, LHX2, LILRA4, LILRB1, LILRB4, LIMCH1, LIMS1, LIN9, LINGO2, LITAF, LIX1, LMCD1, LMNA, LMO3, LMO7, LMTK1, LNX2, LPAR1, LPAR5, LPCAT2, LPGAT1, LPXN, LRATD2, LRIG1, LRP2, LRRC17, LRRC2, LRRC32, LRRC3B, LRRC63, LRRC70, LRRC75A, LRRC8A, LRRC8D, LRRN1, LRTOMT, LSR, LST1, LUM, LY6E, LY86, LY9, LYN, LYPD6B, LYST, LYVE1, LYZ, LZTS2, MACF1, MAF, MAFB, MAG, MAGEE1, MAGEL2, MAGI1, MAL, MAL2, MALT1, MAN1A1, MAN2A1, MAP2, MAP4K4, MAP4K5, MAP6D1, MAP7, MAP7D2, MAPK4, MARCKSL1, MARVELD2, MASP1, MAST2, MATN2, MATN3, MBNL2, MBP, MCM2, MCM3, MCM4, MCM7, MCOLN3, MDH1, MDM2, MDM4, ME1, MECOM, MED12L, MEF2A, MEGF11, MEIS2, MELK, METAP1, METRNL, METTL21A, MFAP4, MFNG, MFSD2A, MGAT4C, MGP, MGST1, MIF, MILR1, MKNK1, MLC1, MLIP, MLLT11, MLXIPL, MMD2, MMRN2, MNDA, MOB1A, MOB3B, MOBP, MOG, MORN4, MOSPD2, MOXD1, MPEG1, MPP1, MPPED1, MRAP2, MRAS, MRC1, MRO, MRPL1, MS4A1, MS4A14, MS4A4A, MS4A6A, MS4A7, MSI2, MSR1, MSX1, MT1A, MT1G, MT3, MTFMT, MTHFD1L, MTHFD2, MTM1, MTSS2, MTURN, MTUS2, MVB12B, MVP, MX1, MXD3, MXRA5, MYBPC1, MYC, MYCT1, MYH11, MYL9, MYLK2, MYO10, MYO16, MYO1B, MYO1C, MYO1D, MYO1F, MYO5C, MYORG, MYOT, MYRF, MYT1, MYT1L, MZT1, NAA15, NAB2, NABP1, NACAD, NACC2, NADK2, NAMPT, NAP1L2, NAP1L3, NAP1L5, NAPB, NAV3, NBEA, NBPF19, NCAN, NCAPD2, NCDN, NCF2, NCF4, NCKAP1L, NCOA4, NCOR2, NDNF, NDRG1, NDRG2, NDST3, NECTIN1, NECTIN2, NEFL, NEGR1, NEK10, NEK6, NEK7, NELL1, NELL2, NES, NET1, NETO1, NEU4, NEURL1B, NEUROD6, NEXMIF, NFASC, NFATC4, NFIX, NFKBID, NHERF1, NHERF2, NHLH2, NHSL1, NID1, NINJ2, NIPAL3, NIPAL4, NKAIN3, NKAIN4, NKX3-1, NLRP3, NMB, NME2, NMNAT2, NMUR2, NOL4, NOS1AP, NOS3, NOSTRIN, NOTCH2, NOTCH3, NOTCH4, NPAP1, NPAS3, NPAS4, NPC2, NPFFR1, NPL, NPR3, NPTX1, NPTX2, NPY1R, NQO1, NR4A1, NREP, NRIP3, NRROS, NRXN3, NSF, NSG1, NSG2, NT5DC1, NTM, NTRK2, NTSR2, NUCKS1, NUDT10, NUDT16, NUP210L, NWD1, NXN, NXPE3, NXPH1, NXPH2, NYAP2, OAF, OAS2, OAZ1, OCLN, ODF2L, OGN, OIP5, OLFM2, OLFM3, OLFML1, OLFML2A, OLIG1, OLIG2, OLR1, OMD, OMG, OPALIN, OPCML, OPHN1, OPRK1, OPRM1, ORC4, OSM, OSMR, OTUD6B, OTULINL, OTX1, OXCT1, OXTR, P2RX4, P2RY1, P2RY12, P2RY13, P2RY14, PABIR2, PABPC1, PABPC4L, PACC1, PAIP2B, PAK5, PALMD, PAMR1, PAPLN, PAPSS1, PAPSS2, PARD3B, PARM1, PARVB, PARVG, PAX5, PAX6, PBDC1, PBXIP1, PCDH11X, PCDH11Y, PCDH19, PCDH8, PCDHGA2, PCDHGA3, PCDHGA7, PCDHGB1, PCDHGC3, PCLAF, PCLO, PCNA, PCOLCE, PCP4L1, PCSK2, PCSK6, PDE1C, PDE3B, PDE4B, PDE4C, PDE6B, PDE8A, PDGFB, PDGFRA, PDK4, PDLIM1, PDLIM3, PDP1, PDPN, PDRG1, PEAR1, PECAM1, PENK, PEPD, PERP, PEX11A, PEX5L, PFKFB3, PGAP1, PGF, PGK1, PGM1, PGM2, PGM2L1, PGR, PHACTR3, PHF21B, PHGDH, PHKA1, PHLDB1, PHLDB2, PHYHD1, PIEZO2, PIK3AP1, PIK3C2A, PIK3C2B, PIK3CD, PIK3CG, PIK3R5, PILRA, PIP4K2A, PIPOX, PITPNC1, PKMYT1, PKP4, PLA1A, PLA2G5, PLAAT3, PLAC8, PLAU, PLAUR, PLCB1, PLCB2, PLCD1, PLCH1, PLCL1, PLCXD3, PLD1, PLEK, PLEKHA5, PLEKHA7, PLEKHG2, PLEKHG3, PLEKHH1, PLEKHH2, PLIN1, PLIN2, PLIN5, PLK1, PLLP, PLOD1, PLP1, PLPP2, PLPP3, PLTP, PLVAP, PLXDC1, PLXDC2, PLXNA4, PLXNB1, PLXNB3, PNMA2, PNOC, PNPLA7, PODN, PODXL, POFUT3, POGK, POGLUT3, PON2, PON3, POU2AF3, POU2F2, POU3F2, POU5F1, PPA1, PPARA, PPARG, PPFIBP1, PPM1E, PPP1R14A, PPP1R16B, PPP1R1B, PPP1R3C, PPP1R8, PPP2R2A, PPP2R3A, PRCD, PRDM16, PRDM8, PRELP, PREPL, PREX2, PRKCB, PRKCE, PRKCQ, PRKCZ, PRLHR, PRMT8, PROCR, PRODH, PROM1, PROX1, PRR18, PRR5L, PRRG1, PRRG4, PRSS23, PRSS35, PRUNE2, PRX, PRXL2A, PSD2, PSMB9, PSME3IP1, PSRC1, PTAFR, PTAR1, PTCH1, PTCHD4, PTGDR2, PTGDS, PTGER4, PTHLH, PTK2, PTP4A2, PTPDC1, PTPN1, PTPN3, PTPN5, PTPN6, PTPRB, PTPRC, PTPRCAP, PTPRE, PTPRF, PTPRJ, PTPRN, PTPRN2, PTPRR, PTPRT, PTS, PVRIG, PWWP2A, PXDC1, PXK, PXN, PYGB, PYGM, QDPR, QTGAL, RAB15, RAB20, RAB27B, RAB32, RAB33A, RAB34, RAB39A, RAB3B, RAB3C, RAB40B, RAB7B, RACGAP1, RAD51AP1, RAI2, RAMP2, RANBP2, RANBP3L, RANGAP1, RAP2B, RAPGEF3, RAPGEF4, RAPGEF5, RAPGEF6, RASAL1, RASD2, RASGEF1B, RASGEF1C, RASGRF1, RASL12, RBCK1, RBFOX1, RBFOX2, RBM20, RBM24, RBM43, RBM47, RBM6, RBMS2, RBMS3, RBP7, RBPMS, RBPMS2, RCBTB2, RCOR1, RCSD1, RDX, REEP1, REEP3, REEP4, REL, RELN, RERGL, RETREG1, RFFL, RFX4, RGMA, RGR, RGS1, RGS10, RGS20, RGS5, RGS7, RGS8, RHBDF2, RHBDL2, RHOB, RHOH, RHOU, RHPN2, RIDA, RIMBP2, RIMKLA, RIMS3, RIN2, RIN3, RIPOR2, RLBP1, RMND5A, RNASE1, RNASE2, RNASE6, RNASEH2A, RNASET2, RND3, RNF122, RNF13, RNF144A, RNF149, RNF182, RNF207, RNF43, ROBO1, ROBO2, ROBO4, RORB, RPA2, RPE65, RPH3A, RPL10, RPL10A, RPL12, RPL17, RPL18A, RPL19, RPL23, RPL27, RPL29, RPL30, RPL37A, RPL38, RPL5, RPL7, RPL7A, RPL8, RPL9, RPLP0, RPLP1, RPLP2, RPS10, RPS12, RPS13, RPS18, RPS2, RPS23, RPS24, RPS27A, RPS3, RPS3A, RPS4X, RPS5, RPS6KA6, RPS8, RPS9, RPSA, RRAS, RRM1, RRM2, RSPO2, RSU1, RTKN, RTN1, RTTN, RUNDC3B, RUNX1, RUNX2, RYR2, RYR3, S100A10, S100A6, S100A9, S1PR3, S1PR5, SALL2, SAMSN1, SASH3, SCAI, SCARA3, SCARB1, SCARB2, SCD, SCG2, SCG5, SCGN, SCHIP1, SCIMP, SCIN, SCN11A, SCN2A, SCN3B, SCN7A, SCN8A, SDC2, SDC4, SDS, SEC14L2, SEC14L5, SEC31A, SECISBP2L, SELE, SELENBP1, SELENOP, SELL, SELPLG, SEMA3G, SEMA4B, SEMA4D, SEMA6A, SEMA6D, SERINC5, SERPINA1, SERPINB9, SERPINE2, SERPINF1, SERPING1, SERPINH1, SERPINI1, SERTAD1, SERTM1, SEZ6, SFMBT2, SFRP1, SFRP4, SFXN5, SGK1, SGK2, SGMS2, SGPP2, SGSM1, SGTB, SH2B3, SH2D1A, SH2D3C, SH2D5, SH3GL2, SH3GL3, SH3PXD2A, SH3TC1, SH3TC2, SHANK2, SHANK3, SHC2, SHC4, SHE, SHISA9, SHROOM3, SHTN1, SIAH3, SIGLEC10, SIGLEC9, SIK2, SIRAL1, SIRPA, SIRPG, SIRT2, SIT1, SKAP2, SLA, SLAIN1, SLAMF1, SLC10A4, SLC11A1, SLC12A2, SLC12A5, SLC12A6, SLC13A4, SLC13A5, SLC14A1, SLC15A2, SLC15A4, SLC16A13, SLC16A2, SLC16A3, SLC16A4, SLC16A9, SLC17A7, SLC18A1, SLC18B1, SLC19A3, SLC1A1, SLC1A2, SLC1A3, SLC1A4, SLC1A6, SLC22A15, SLC24A2, SLC25A18, SLC25A20, SLC25A33, SLC25A48, SLC26A8, SLC2A1, SLC2A10, SLC2A13, SLC2A3, SLC2A4, SLC2A5, SLC30A10, SLC32A1, SLC35A5, SLC35F3, SLC35F4, SLC35H1, SLC38A11, SLC38A5, SLC39A11, SLC39A12, SLC39A8, SLC44A1, SLC44A2, SLC44A3, SLC45A3, SLC4A10, SLC4A2, SLC4A3, SLC4A4, SLC4A8, SLC52A3, SLC5A11, SLC5A6, SLC6A11, SLC6A12, SLC6A13, SLC6A20, SLC7A1, SLC7A10, SLC7A11, SLC7A14, SLC7A2, SLC7A5, SLC7A7, SLC9A1, SLC9B2, SLCO1A2, SLCO1C1, SLCO2A1, SLCO4A1, SLF2, SLFN12L, SLFN5, SLITRK2, SLITRK4, SMAD3, SMAP2, SMC4, SMIM10, SMIM17, SMIM3, SMO, SMOC1, SMOC2, SMOX, SMS, SNAP25, SNAP91, SNED1, SNRPB, SNRPG, SNRPN, SNTA1, SNU13, SNX1, SNX22, SNX29, SNX30, SNX6, SNX9, SOAT1, SOCS3, SOCS6, SOD2, SON, SORBS1, SORBS2, SORCS2, SORCS3, SORL1, SOS1, SOX11, SOX17, SOX2, SOX4, SOX7, SOX8, SOX9, SP8, SP9, SPAAR, SPAG5, SPARC, SPARCL1, SPC25, SPDL1, SPHK1, SPHKAP, SPNS1, SPOCK3, SPON1, SPP1, SPRY2, SRGAP2, SRGAP2B, SRGAP2C, SRGN, SRI, SRRM2, SRRM3, SRRM4, SRSF5, SST, ST18, ST6GAL1, ST6GALNAC1, ST8SIA3, ST8SIA4, ST8SIA5, ST8SIA6, STAT4, STEAP1B, STK10, STK17B, STK33, STK38L, STK39, STMN1, STMN2, STMN4, STON2, STOX1, STRN, STX10, STX11, STXBP1, STXBP5L, SULT1B1, SULT1C2, SULT4A1, SUOX, SUSD4, SV2A, SV2B, SV2C, SVIL, SVOP, SWT1, SYAP1, SYCP3, SYDE1, SYK, SYN1, SYN2, SYNDIG1, SYNE2, SYNGR3, SYNJ2, SYNPO2, SYNPR, SYPL2, SYT1, SYT10, SYT13, SYT16, SYT4, SYTL3, SYTL5, TAC1, TAC3, TACC1, TACC3, TACR1, TAGAP, TAGLN, TAGLN2, TAGLN3, TAL1, TALDO1, TAP1, TARP, TBC1D30, TBC1D4, TBX15, TBX18, TBX21, TBX3, TBXAS1, TCEAL2, TCEAL6, TCEAL7, TCF4, TCF7L1, TCL1A, TCN2, TCOF1, TCP1, TCP11L2, TEAD2, TENT5C, TES, TEX15, TF, TFAP2C, TFDP2, TFPI, TFPI2, TGFA, TGFBI, TGFBR1, TGM2, THBD, THBS1, THBS2, THBS3, THEMIS2, THRB, THSD1, THSD4, THSD7B, THY1, TIAM1, TIE1, TIMM17A, TIMP1, TIMP3, TINAGL1, TIPE1, TIPE3, TJAP1, TJP2, TK1, TLCD1, TLN2, TLNRD1, TLR1, TLR2, TLR6, TLR7, TM4SF1, TM4SF18, TM6SF1, TMC7, TMCC2, TMED8, TMEFF2, TMEM106A, TMEM106C, TMEM125, TMEM130, TMEM144, TMEM165, TMEM176B, TMEM178A, TMEM204, TMEM212, TMEM235, TMEM258, TMEM35A, TMEM47, TMEM52B, TMEM63A, TMEM64, TMEM71, TMEM94, TMEM98, TMPO, TMPRSS3, TMSB10, TMSB15A, TMSB15B, TMSB4X, TMTC2, TMTC4, TNC, TNFAIP1, TNFRSF13C, TNFRSF4, TNFSF10, TNFSF15, TNFSF18, TNFSF8, TNIK, TNPO2, TNR, TNS1, TNS2, TNS3, TOM1L2, TOX, TOX3, TP53INP2, TP63, TPCN1, TPD52L1, TPM1, TPM2, TPPP, TPPP3, TPT1, TRA2A, TRAF3IP3, TRAPPC2, TRAT1, TREM2, TRIB1, TRIL, TRIM2, TRIM59, TRIP10, TRMT9B, TROAP, TRPM3, TRPS1, TSC22D2, TSC22D3, TSEN15, TSKU, TSPAN13, TSPO, TSPYL4, TSPYL5, TTC9, TTK, TTL, TTLL4, TTLL7, TTPA, TTYH1, TTYH2, TUBA1A, TUBA1C, TUBB, TUBB2B, TUBB3, TUBB4A, TUBB4B, TUBG1, TULP3, TULP4, TUSC3, TUT7, TWIST1, TYMP, TYMS, TYROBP, UACA, UBAC2, UBE2L6, UBE2QL1, UCHL1, UCP2, UGT8, UNC80, UNG, USP15, USP53, UTP14A, UTRN, VAMP5, VAMP8, VANGL1, VAT1, VAV3, VCAM1, VCL, VEZF1, VGLL3, VIM, VIP, VMP1, VOPP1, VRK2, VSIG4, VSNL1, VSTM2A, VWC2, VWC2L, VWDE, VWF, WDFY4, WDR91, WEE1, WFS1, WHRN, WIF1, WIPF1, WNK1, WNT11, WNT7B, WSCD2, WWC1, WWTR1, XAF1, XCL1, XCL2, XIRP1, XK, XYLT1, YBX3, YES1, YWHAG, YWHAQ, ZBTB1, ZBTB38, ZC3H13, ZCCHC12, ZCCHC24, ZDHHC9, ZFP36, ZFP36L1, ZFP36L2, ZFYVE16, ZFYVE21, ZHX3, ZIC1, ZIC3, ZIC4, ZMAT4, ZNF143, ZNF146, ZNF217, ZNF24, ZNF281, ZNF3, ZNF366, ZNF385D, ZNF408, ZNF488, ZNF490, ZNF519, ZNF559, ZNF585B, ZNF607, ZNF700, ZNF799, ZNF804A, ZNF804B, ZNF98, ZNHIT6, ZNRF2, ZWINT, ZZZ3

Column: 41467_2025_56441_MOESM3_ESM.xlsx-Supplementary_Data_11-Unnamed_1
Genes (88): ACAN, ACSL5, ALDH1L1, ALDOC, AMIGO2, ARG1, ASPG, AXIN2, B3GNT5, BDNF, C1R, C1S, C3, C4A, CD109, CD14, CD36, CD44, CDH2, CFB, CHI3L1, CHST11, CLCF1, CP, CRYAB, CSGALNACT1, CTNNB1, CXCL10, DLG4, EMP1, FABP7, FBLN5, FKBP5, GBP2, GDNF, GFAP, GGTA1, GJA1, GJB6, HSPB1, IL17RA, KCNJ10, LCN2, MAOB, MCAT, MFGE8, MMP13, MMP2, MX1, NDRG2, NES, NFATC1, NFE2L2, NFKB1, NOS2, OSMR, PLAUR, PROK2, PSMB8, PTGS2, PTX3, RELA, ROS1, S100A10, S100B, S1PR3, SERPINA3, SERPING1, SLC10A6, SLC1A2, SLC1A3, SLIT2, SOX9, SPHK1, SRGN, STAT3, STEAP4, SYNM, TGFB1, TGM1, THBS1, TIMP1, TM4SF1, TNC, TNF, TSPO, UGT1A1, VIM
